Paper: PMC8192842
Source: Rummagene, which extracts columns of genes from supplementary tables. Genes are given as human symbols even where the study used another organism, and not in the table's order.

Column: main.nxml--Gene
Caption: . Next, the top 10 genes evaluated by the five calculation methods were listed (**Table 3**)  Top 10 genes evaluated in the PPI network using five calculation methods and employing CytoHubba in Cytoscape. The overlapping hub genes in the top 10 by five ranked methods respectively in cytoHubba are highlighted in boldVEGFAJUNCCND1TLR4FGF2CDKN1AITGAMLGALS3CXCR4BIRC3
Genes (10): JUN, ITGAM, PSMD12, TLR4, CCND1, PSMB8, FGF2, CDKN1A, VEGFA, AURKB

Column: main.nxml--Gene_1
Genes (10): FGF2, VEGFA, TLR4, PSMB8, JUN, CDKN1A, CCND1, AURKB, ITGAM, THY1

Column: main.nxml--Gene_2
Genes (10): CCND1, FGF2, CDKN1A, PRKACA, JUN, ITGAM, TLR4, VEGFA, AURKB, PSMB8

Column: main.nxml--Gene_3
Genes (10): TLR4, ABCB1, FGF2, LGALS3, JUN, BIRC3, VEGFA, HSPB3, CXCR4, RIGI

Column: main.nxml--Gene_4
Genes (10): ITGAM, FGF2, JUN, VEGFA, LGALS3, TLR4, CXCR4, CCND1, BIRC3, CDKN1A
